Paper: PMC12547846
Source: Rummagene, which extracts columns of genes from supplementary tables. Genes are given as human symbols even where the study used another organism, and not in the table's order.

Column: mmc3.xlsx-Supplementary_Table_2-Gene
Genes (7): CDK12, TP53, PPP2R2A, BRCA1, BRCA2, ATM, RB1

Column: mmc3.xlsx-Supplementary_Table_2-Gene_1
Genes (8): RB1, TP53, RAD51B, PTEN, ATM, PALB2, CHEK2, CDK12

Column: mmc5.xlsx-Table_S4-Gene
Genes (12): MET, ALK, BRCA1, KRAS, ERBB2, EGFR, BRCA2, KIT, PDGFRA, APC, ROS1, TP53
